Paper: PMC6983348
Gene lists read by software from the paper's tables and supplementary files (Rummagene). Names were converted to human gene symbols, whatever the organism studied; row order is not kept.

Column: v1.xml-Table_1-Gene
Genes (20): B3GAT1, BTN2A1, C4A, FAM114A2, FLOT1, FURIN, H2BC11, H4C13, HYKK, IER3, IGSF9B, MED8, OPCML, PPP1R18, PRRT1, PTPRF, RGS6, THOC7, TRIM27, ZFP57
